Paper: PMC3443021
Gene lists read by software from the paper's tables and supplementary files (Rummagene). Names were converted to human gene symbols, whatever the organism studied; row order is not kept.

Column: 1471-2164-13-365.nxml--ID
Caption: from three horses, of which two were euthanized due to numerous internal melanomas (Table **1**)  Samples used in the TaqMan Copy Number Assay for the Grey locusCalibratorRefSP1SP2SP3Ho-Mel-L1Ho-Mel-A1M1M14ID1ID2ID3ID4
Genes (7): SP3, ID3, ID4, ID2, SP2, ID1, SP1
